Paper: PMC7442652 (part 9 of 14)
Gene lists read by software from the paper's tables and supplementary files (Rummagene). Names were converted to human gene symbols, whatever the organism studied; row order is not kept.

Column: 41467_2020_17876_MOESM7_ESM.xlsx-Data_4-Unnamed_2
Caption: network is built by extracting PPIs from PPI network between cell-type-specific genes (Supplementary Data **4 and Supplementary Note 4**)  Supplementary Data 4
Genes (1545): KMT2A, NOP58, GNG4, LYPD6, GABBR2, CACNG7, DIS3L2, EFR3B, BACH1, DLX2, ANXA7, COX6C, ANKRD36C, TPST1, SKP1, SPHKAP, REEP5, DOK5, ERO1B, ADCY2, MAP1LC3A, TMEM65, CISD1, ZNF37A, SV2C, URI1, DENND1B, ABHD2, ATP1B1, PFKM, SERGEF, GRIK1, JAK2, QPRT, TANC1, MDGA2, RIMKLB, CUEDC2, RCN2, TGFBR3, ARHGAP20, MICU1, TNRC6B, DGKD, TARS3, C1orf21, NXPH2, OSBPL3, FUCA2, NPY, TBCA, ATXN2, FBXL13, SKIC8, ATP1A1, VPS45, NDUFV1, FBXL7, DLX1, ANKRD23, TERF2IP, RPS28, SPPL3, MSRB3, ALCAM, ASTN2, DDR2, MYO1B, CSNK2A1, COG5, NAV2, MAP3K9, TRAF3IP2, CNTN6, WASF3, PGAP4, MACROD2, USP32, WWC2, PSMG4, PIGH, ZSWIM5, ZNF124, EXOC6B, DIRAS3, FRYL, LIMA1, CCNG2, GFM1, EPB41L5, THSD7A, AIG1, HACD3, SLCO3A1, CYCS, LHFPL4, DST, DNAJB6, HSD17B12, DIP2C, BCL11B, IMMP2L, TENM2, RBFOX2, EMC7, ROR2, EYA4, CRADD, ZPBP, COL25A1, RGS12, MMP24, MAP1LC3B, LMBR1, DAAM1, CBR4, CAPN7, LRRC8B, C6orf136, TAC1, PAAF1, TLCD3B, ANKRD29, ADARB2, NCOA3, SERPINB9, MB21D2, HAPLN1, SNX6, CRACD, CACNA2D2, GABRG3, TACC2, PIP5K1B, ARHGAP18, SYNPR, OSBP2, CCT8, ZNF608, WDR19, RPSA, RHOBTB3, TMEM230, PRIMPOL, DNAJB1, PLPP5, CCND2, HSPH1, NACC2, GRID2, PRKG1, SEPTIN4, ADCY8, PPA2, SLC7A8, TMEM50B, RALGAPA2, KIT, PCDH15, PEX1, CSDC2, KBTBD6, SAMD5, SRGAP1, PEG10, CHCHD3, CTTNBP2, NINL, CAPZB, SHANK2, TXNRD1, KLHL42, RFX7, EPB41L1, GNG2, PTPRN, POR, PLXNA4, GAPDH, MARK4, NUBPL, PTPRJ, LCOR, SEMA4G, MTSS1, NMU, FRAS1, AKR1B1, PTPRM, ST7L, FRMD4B, ABCA6, RXRG, M6PR, ERGIC1, MPDZ, ABCB5, CLOCK, RNF144B, SRP9, DUSP10, PRKAG1, NBEA, STAT5B, PAFAH1B3, NDUFS4, RAPGEF4, SCG5, IGF1, ATAD1, CD63, SLC6A17, FIGN, GOLIM4, MGST3, TUBE1, ZNF641, GATAD2A, PPM1K, TFDP2, TAF3, AAK1, DPP6, SULF1, ANKRD55, HSPA8, PSMA4, WIF1, ZNF90, IL6ST, KIF1A, ATP6V0E2, PENK, PPP1R2, GDPD5, PCYOX1, HLTF, MLH3, ATCAY, CNTN5, TCF25, HMGN1, BACH2, GSK3B, MICU2, HSPA5, PPM1H, USP22, HSP90AA1, SDHB, PCP4L1, AEBP2, ILK, ELAVL2, NKAIN3, SGCZ, FNBP4, PTPRS, ADAM22, CANX, LAMP5, MDH1, NDUFS1, SUSD4, SLC6A1, SMARCC2, VDAC3, PRMT1, NOS1, SIAH3, SLC5A8, SLC26A11, SEC14L1, BCL7C, HRH3, ECSIT, ANKRD6, DPYSL5, RAB8B, OSTN, NPAS1, SNRK, CAND2, CALN1, CNTNAP5, GRIA1, RERE, CBLB, PPA1, CACNB4, COX7C, TUSC3, GTF2A2, HMGN2, SNTG1, GTF2IRD1, MAST1, ZNF565, MAP9, EEPD1, SLIT2, GABRD, PITPNC1, MTCL2, IP6K2, TRPC4, PGAM1, SBF2, CPLX3, WWP1, SLC47A1, NDUFC1, MITF, EIF1B, PARM1, RMDN1, CORO1C, RNF175, PHIP, SDK2, SLCO5A1, FGF12, SDK1, PCGF5, CDS2, FLNB, TUBB2B, MYH14, HERC3, ANKRD26, LRRC3B, UBA3, EML2, UBXN2B, LGMN, QKI, LAMTOR1, C11orf58, PKD2, ROBO2, DOCK10, HOOK2, IFI6, RNF157, VWA5A, CCT7, PACRG, RABAC1, GPR137C, LUZP2, RASGRF2, RIN2, LDHB, STOX2, PUS7L, PPP1R3E, UBC, RPLP0, DSCAML1, GSTK1, CHRNA7, IGFBP5, ADK, UQCR10, SLC4A3, MKRN3, ST3GAL3, GPAA1, KAZN, SSBP2, NDUFAF2, FKBP2, ANKH, ABCA5, PPM1E, SLC35G2, HMGN3, CCDC184, DGKE, LTAP1, LAMA3, TOM1, TRPC4AP, GPR176, LSM14A, SGK1, ADAMTS17, CRTAC1, CCNH, CYTH3, GNG7, ASCC1, TMEM147, PDIA3, PRNP, CNNM1, LAMTOR5, LNP1, HSP90AB1, SOS2, GALNT7, UBE3A, FCHSD2, RTN3, ACO1, ATP6V1F, ANK1, VSTM2L, RPL10A, GRIA4, DDX24, LEPROTL1, NPNT, SCN7A, SLC39A6, FAM135A, TRPC3, TRAPPC4, HPS4, ASRGL1, CTSA, ABAT, USP13, NF1, ZMAT4, IFT88, NR2F2, TCF4, SFMBT2, PPIB, EOGT, RPL27A, PDCD4, PRKCE, NRXN3, BCAT1, CC2D1A, FHIT, ETV6, GALNT8, HS3ST1, HLCS, SEMA6D, SEC62, RUSC1, KLC4, LHFPL3, MORF4L1, SMCHD1, KCTD8, ROR1, PLD5, HDAC5, RXRA, FAM3C, DPH6, CD46, LRCH3, TMEM9B, SLC9A8, LPP, RPS5, ATP1A3, TM7SF2, ERBB4, LAPTM4B, CERS5, GRID1, IGSF11, ARHGAP42, TRANK1, UQCRC2, VPS13C, CHDH, SYT14, ACTR10, UPF3A, CYB5R3, HUNK, RNF216, LGI1, DOK6, LYPD6B, ZNF197, LIN52, PREX2, ANKRD12, PDSS1, RPN1, GCNT2, ABTB3, CRLF3, RASA1, OXR1, HLA-A, UBL3, ACYP1, FGF9, H3-3B, HECTD1, ATP1B2, B3GALT2, OSBPL10, TTC39B, VWA8, SCN2B, CNR1, SCG3, NEK1, ARIH2, METAP2, COL4A2, LYPD1, PPARG, SRRM3, PCMTD1, ATP8A2, CRB1, PRKCA, SPIN1, LPIN2, TSPAN3, SH3RF3, KCNIP1, MEF2C, SPAG16, FRMD4A, EYS, SDHA, SPOCK3, RAC3, CDH9, HTRA1, PRICKLE2, TM9SF2, MTMR6, DIP2A, LUZP1, GGA2, FRMD5, SEZ6L, TCF12, GPR155, RAB3C, ENO4, RBMS1, SPTAN1, NHLRC3, APPBP2, TAC3, OSBPL6, MRPS6, KIF3A, ZBTB20, PTPRE, FAT4, RPS27L, SYNGR3, CADPS, TMEFF2, KCNJ3, ZNF83, AMOTL1, PKNOX2, GNS, METAP1D, MAP7, RDX, PACSIN2, ESRRG, SIPA1L3, PBRM1, MEPE, SCP2, ZNF714, PTPRG, TMEM120B, PNOC, EPS15L1, GAD2, PRKRA, SLC27A6, EXOG, NRXN2, CYTH1, RNF130, NPPC, CHPT1, TRIM37, ORMDL1, MOSPD3, SLC25A13, MIA3, LCLAT1, PID1, TDRD3, TCF20, FNBP1, SLC9A9, RPS6KA2, DNAJA4, DGCR2, AFAP1, VSTM2A, VPS28, ADAM33, CNTRL, MTRES1, EPM2AIP1, AK3, RPS2, COX4I1, PNKD, TMTC1, STIM1, OSTM1, STARD13, ORC2, AKAP6, CYB5D2, ERC1, RBL1, FAM78B, TMEM106B, PAWR, FGF14, DENND5A, RUNX1T1, NPTXR, LBH, PGAP1, ST3GAL5, CELF4, ANKRD44, CDH4, SNRPN, USP33, CSNK1A1, GRM8, MTMR7, TRAPPC9, PLEKHO1, MFSD11, ZNF428, ELOVL4, MTRFR, CLTCL1, PPIP5K2, SETBP1, MAP4, RIMBP2, HSBP1, DNM3, LRP8, DNM1L, ZFYVE16, TNIK, PAPPA, MAFB, GALNTL6, TACR1, DAB1, SMIM14, TNRC6A, CCT3, MRPS7, CPED1, FOXN3, NR2C1, CRY1, KCNC1, SCRN3, SPSB3, B3GALNT1, SMAD9, RPS3, TXNDC16, SNCG, H1-0, PLPPR1, RPP25, AKAP7, TNRC18, PHF1, PALS2, ANKAR, ANO4, HSPA4L, SPDYE3, ME2, LARP1, VDAC2, TMEM242, PKP2, PDE8B, NECAB2, COL21A1, CPEB3, SUMF2, TRIM62, RNF168, HMBOX1, INSR, SOBP, ZNF385A, GRIN2D, MTDH, ABI3BP, TSC22D1, PHKB, RAP1GDS1, GABRB2, TMEM132C, PDE6B, SVOP, FBXL20, HIVEP3, REEP1, KCNT2, NDST4, RORA, TTBK2, IMMT, CHCHD2, NPAS3, MAP1A, SMARCA2, TTC28, CDC42, UNC13C, HELZ, SARAF, CEP57, CDH7, SLC25A12, SLC3A2, RNMT, GALNT13, ZNF704, DIRAS1, NXPH1, SCAPER, FLT3, AGO4, LRRFIP2, CCDC91, KTN1, CRLF1, ABCC1, SPAST, ITM2C, UBXN2A, APPL1, GRK4, KCNT1, ZNF536, WWOX, MTUS1, CEPT1, SESTD1, SVIL, FHOD3, DDIT3, RAB21, FBLN7, UNC5C, TMEM132B, NRG2, ITGB1, TBCK, DTD1, ISCU, ABHD12, NTN4, ERP29, CYRIB, VIP, MYRIP, ZNF7, SLC7A14, SLC22A3, LRRC4C, RBM6, PHF14, FGF1, EXT1, COX5B, CCT2, KIF26B, FUS, SLC4A8, PDE4A, BEND6, RPL23A, CHD9, CNTNAP3B, MGST2, XPO5, LTBP1, CLEC16A, ANKFN1, LANCL1, PSAP, SYT10, ENTREP2, SCAMP5, CAMKMT, ST13, PODXL2, PRMT9, KLHL5, PRR16, BACE1, RBM4B, ZNF438, PHYHIPL, HSBP1L1, PTHLH, GIT2, ANO1, SLMAP, MARCKSL1, ADISSP, NGF, ADCYAP1R1, RPS19, FTL, BAIAP2L1, RGS5, PTP4A3, ADARB1, APBA1, NDUFS2, SAMD4A, NR6A1, ARL6IP5, ERLEC1, ITGA8, TXNDC15, ADD3, DAPK1, GAB2, ANKRD50, ANKS1A, MARCHF3, FRMPD1, ZNF33A, GNAS, PPP1R13B, VMP1, AUH, XRCC6, PIK3C2A, CEP164, FRMD3, CFAP97, TIMM23B, INPP4B, NDUFB1, ABHD3, CA8, GRIN3A, PLCH1, SKA2, AZI2, MORN4, APP, DYNC1H1, ARFGEF3, CFAP161, B4GALT6, PLCB4, LRP1B, UBE2O, ARID1B, FABP5, SCAMP1, CLEC2L, RPL21, PAIP2, CALR, HNRNPA1, ATP13A2, XRCC5, ANGPT1, AP3M2, DYNLT1, DTNA, TP53BP1, ASIC1, PKIB, PHF20L1, SETD5, DYM, PARD3, ZEB2, PPP6R3, GPR162, GARNL3, LMBRD1, PLXNC1, ALK, THSD7B, SCN9A, USP39, ATAD2B, RALGPS1, RUBCN, RPL13A, HSPD1, RBMS3, SLC29A4, PRPSAP1, NSD1, SLC35B4, CHRNA2, TLE2, ASIC4, PDE8A, PALLD, MGAT4C, NAP1L4, IQGAP2, COCH, FLRT3, SRRM4, TMEM41B, GET1, MCC, APC, LGALS3BP, KMO, PCM1, KIRREL3, HERPUD1, ATP13A3, FARP1, RPS23, ABCD4, TMEM184C, FAIM2, GIPC2, RPS13, SLC23A2, ZNF462, B3GALNT2, ZFHX2, TUBB2A, SLC25A3, ST8SIA4, ADAR, MROH8, DECR1, MGLL, UPP1, TMTC2, CDO1, LIN7B, RPL8, DNAJB2, PIGN, NLGN1, CLMP, GAD1, GABARAPL2, CRBN, LIMCH1, CNIH1, XBP1, RPL34, PUM2, SLC25A4, N4BP2L2, MAST2, RERG, ARL4C, FAM135B, PLOD2, SLC22A17, RGS8, PLPPR5, ELN, ACADL, B3GAT3, NAP1L5, CXCL14, SENP7, CNTN4, EPHA6, FER, ATP6V0D1, CLNS1A, SPCS1, EGFR, FAM174A, NAAA, JAK1, RPL18, MRRF, ENTPD3, TOX2, DLGAP4, CYC1, MRPS9, ZIM2, PPWD1, ANO10, FGD4, ABLIM1, RPRD2, B4GAT1, SLC7A6, RNF170, GPSM2, ACTG1, MYL6, LRCH1, EIF2AK4, FAM222B, PKM, ADAMTSL3, ILF3, GRIK2, SST, SPTB, ASAH1, GPLD1, GOT1, MPC1, MACF1, KIAA1217, ING3, LRRC4B, ADRA1A, RHBDD2, SETD7, ARSG, RAB3B, ZNF804A, RPL14, SPCS2, UBE2L6, WLS, TTC7B, PPP1CC, NEK10, MTR, GIGYF2, NCOA2, DENND10, RND3, RPL15, PHTF1, DCP2, RTN1, DLGAP1, XPO1, CHLSN, TAOK3, CDCA7, UBE2H, KRIT1, CRHBP, ZKSCAN1, SON, ZNF280D, CLCN3, UBR1, U2SURP, G3BP2, NCAM1, PRMT2, ATXN10, VWC2L, ZC3H12C, CALU, ABCA1, CDC42EP3, VAT1L, GSAP, ARIH1, INPP5F, ARG2, CNTNAP3, ZFP14, LSAMP, GOLM2, TENM3, WNT5B, CNTNAP2, MRPL43, CASD1, MTMR3, ITM2B, NDUFB5, RNF180, ETFDH, SEPTIN10, CRH, ANKRD30BL, ITSN1, TBC1D4, SMG6, NCALD, TMCO1, PPP2R5B, SCUBE3, SLC38A1, SLC24A3, PCLO, NAALAD2, LHX6, MAF, AMPD2, RELN, SERPINI1, GRIK3, PPP2CB, MYDGF, SCUBE2, SCN1A, RALGAPA1, RGS7BP, EPS8, MRPL33, FSTL5, CACNA1A, ITFG1, PTGR1, NYAP2, COXFA4, CLVS1, SERINC5, HCN1, KCNAB1, CUTA, NMNAT2, REV3L, ZBTB16, HDHD3, USP3, BMPR1A, KDM2B, SOX6, GGT7, SUPT3H, NTRK2, CLASP2, TRPC1, BLTP1, DENND2A, PRELID2, SRSF5, TUFM, APLP2, GRIN2B, TIMP2, VAV2, PNMA2, SLC29A1, NDRG4, KCNK3, PAM, CYB5R1, CNNM2, TKT, EEFSEC, LURAP1L, AASDH, ZNF814, KCNQ1, TMEM9, HSP90B1, USP44, RPL13, RUNX2, FAM110B, HAP1, FAM177A1, KCNC2, CALY, NDUFB9, NCOA6, PDE3B, ULK2, EEF2K, RPS7, TENM4, RPS25, SFXN4, MAP3K13, GPR149, CBR3, LRRFIP1, PTS, TRA2B, MYT1L, DENND5B, YTHDC2, SVEP1, CA2, SYT17, UQCRC1, ATG16L2, SGIP1, HS3ST5, HPSE2, ACHE, SNX27, CALB2, PTCHD4, TSPAN9, SYT11, CTSL, PHLDB3, SEZ6, RANBP17, DENND2B, CUL1, USP49, SDHC, NSF, RAB3IP, SV2A, LRRC37A3, RNF24, SORCS3, ELAPOR2, SPOPL, KCNS3, SNU13, KCNAB3, TMEM130, TMEM145, ENOX1, DOCK9, SHISA9, PPP2R1A, LPIN1, MYL6B, ABI1, FLYWCH2, CHPF, ACAP1, NDUFS8, LRRC39, EEF1A1, UFSP2, CADM4, CPLX1, EPRS1, RBKS, CCK, RPS16, CAND1, TIAM1, SHISA6, LCORL, EDNRA, DPP10, RAB11B, AHI1, IGLON5, CACNG4, FAR2, NFIB, ASTN1, CDH13, CDS1, CCNJL, CIRBP, SLC35F1, MRPL42, BICD1, SLC32A1, RB1CC1, OS9, KCNIP2, ANKIB1, TNKS, ZNF292, TET2, ZYG11B, MSI2, DENND4C, MTERF2, SNCAIP, RELL2, B2M, OCIAD1, EIF2B5, FNBP1L, BLTP3A, AUTS2, ZNF33B, ACAT1, HSPA6, AGPS, PDE3A, L3MBTL4, ATP6V1G1, ANGPTL1, ARL3, KCND2, TRABD, WSB1, ATM, GREB1L, TMED2, CLIP4, NR3C2, KIF5B, ZFAND4, TGFB2, PVALB, CTNNA1, DHRS7, HIBCH, SOD1, ITGA9, DSEL, TECR, SRP14, DTNB, FAAP20, SPG11, XKR4, PTGFR, CA1, CNTNAP4, KCTD7, ANAPC16, PLCXD3, PXDNL, ZFYVE9, SLC4A7, LY6H, SLC44A5, NBPF1, TIMM13, NKTR, GPHN, DCN, KIF21A, MYO5B, MARCHF11, CD59, VWC2, TRERF1, GRIP1, GPX4, PPP1R1C, BMP6, DIXDC1, AKAP1, RPL35A, KDELR1, OSBPL9, BRD10, PLPPR4, IFNGR2, MYO3B, MYRFL, MYO16, FOS, CORO6, ADNP, CC2D2A, CLVS2, GALNT2, CHST11, TEX264, SSB, CUX1, SLC8A3, MAN1A2, AKAP9, MAML3, WDR12, ME3, UQCRH, SMARCA4, L3MBTL1, SNRPB2, EEF2, ATP6V0B, CACNA1D, ENAH, KLF12, EPB42, TDG, INPP5J, SLC35F4, PRKAR2A, TSHZ3, DNER, HFM1, CACNG2, KIF5C, VOPP1, DUSP26, RAD21, ADCY5, KSR1, HDDC2, UTRN, DOCK3, SPOCK2, GSTA4, OBSL1, ELAVL3, SYT3, SCMH1, PLPP4, STAG1, ATAT1, TRIM24, RALGPS2, BTBD8, HSPB1, RAB3A, PROX1, LYPLA1, NPM1, SYT2, UQCRB, NDFIP1, TATDN3, TMED4, SH3PXD2A, SLC7A2, PLD3, HEG1, NRSN2, ROBO1, RASGRF1, FBN2, CCDC136, ABCA10, PLAGL1, UBASH3B, CDC37L1, NAA20, SOS1, MRPS25, NRIP3, RASSF8, MRPL57, PPARA, MFN1, ADAMTS6, LDAH, ASXL1, CDK8, NCOA1, ARHGAP12, NEBL, MAGI1, NDUFA12, ELFN1, CYFIP2, PPT1, MARCHF6, CAMLG, UMAD1, CMTM8, MANBA, AMN1, SERINC1, SPARCL1, LGI2, CCNI, KIDINS220, PER3, CDC5L, SMYD3, ZNF385D, MACROD1, TMEM222, SLC26A4, PDGFD, HAT1, SHTN1, STMN3, ARFGEF1, HEATR5B, COX7A2, NUP160, OSBPL1A, PCSK5, PHC2, STRN3, TM2D3, STAT3, ARHGAP5, EEA1, SEZ6L2, PHACTR4, PMS1, PPP2R5E, GNAL, BIRC6, MYCBP2, GRIN2A, FNDC3A, PCBD1, ARNT2, NSG1, NETO2, ATP10D, PHACTR2, PLCE1, FREM1, DRC8, MARCHF4, HSPA1A, DKK3, RPH3A, CEND1, CAMTA1, GABRA1, TOX3, ZNF652, TCAIM, CHRM2, IDH3A, ASS1, NAV1, STXBP6, C8orf34, EPHA7, FKBP4, CRYAB, RIGI, PTPRN2, MPPED1, SCG2, GLG1, RGS16, RPS8, DLX5, MTUS2, PYGO1, NDUFA8, GREB1

Column: 41467_2020_17876_MOESM7_ESM.xlsx-Data_4-Unnamed_3
Caption: network is built by extracting PPIs from PPI network between cell-type-specific genes (Supplementary Data **4 and Supplementary Note 4**)  Supplementary Data 4
Genes (1541): USP53, P2RX4, ELMO1, PCBP4, PSMA3, COL9A2, OSGEP, ATF4, RASGEF1B, PLXDC2, RPL4, NCOR2, ITGB8, LUC7L3, FBXO11, TMEM156, HLA-DPA1, PLCG1, RIN2, SH3D19, MAML2, RPL21, CNP, TTYH1, TJP1, SLC11A1, PHF20, ZMIZ2, EZR, CD4, MYO1F, KLHL5, SPRED1, FBXL7, PER3, CDK13, HNRNPM, FAM177B, NAALADL2, PDE4B, CABP1, ST3GAL5, PTN, TMIGD3, BACH1, PTBP2, FOXP2, ZFAND5, PYGL, PTPRZ1, RALY, CLIP2, CLASP2, CBFB, DDX5, RASSF4, PELI1, PHLDB1, SLC5A11, ATXN2, LCNL1, ZSWIM8, ZDHHC14, MLXIP, WTAP, PIP4K2A, FOLH1, SIPA1L1, CDC42SE1, NKAIN3, DDIT4, EMX2, RBM47, STK40, REL, LPCAT2, ARSA, DNAJA4, LMF2, SMAD3, ADGRB1, ADNP, ASPNAT, RPL31, LY86, PRKCH, MINK1, MYRF, SAFB, TNK2, GRIK1, RIN3, SLC1A2, ACTN4, HNRNPA2B1, TGFBR1, PSME4, ANKDD1A, BCAR3, RYBP, GRIN1, OSBPL9, CD86, DDRGK1, TNKS, MOG, IL17RA, FUBP1, CD83, CDC37, GNAQ, DNM2, PTGDS, IRAK2, GPR37L1, PLD1, SKIC8, S100A11, TPCN1, XPO6, DSCAM, ASH1L, RPL41, IFT88, IAH1, GYS1, LYN, MYH9, GALNT13, C3, COX7C, PABPC1, AKAP13, MYL6, GFAP, MT3, MGAT5, CYBA, DENND11, RPS18, EIF4A3, KIAA0930, TIAM1, MERTK, CMTM7, EPS15, PDE4DIP, OLIG1, CRIP2, LSM14A, CUEDC1, NAMPT, RAD51B, TRIM13, LDB3, CNDP1, PCSK6, RASA3, TMBIM1, RPS6KA5, BTG2, NUP98, RPS16, R3HDM1, MYO1E, ABCC4, AGO2, SLC25A18, FRMD5, TRIO, PSMA1, HLA-DRB5, SPEN, C19orf53, S100A13, RPRD2, HLA-DRB1, RAB11A, PLA2G4C, PSRC1, PARP4, SPG11, TFEB, TOMM7, ATF6, FOXN3, UQCRQ, MAN1A1, KLHL6, SH3TC1, UBA52, SPATA6, BCAN, GATM, LPP, SNRNP200, TRIP12, RPS27, FBXO7, GOLGA4, SCD5, TESK2, NFIC, JUNB, GPR183, TFRC, TNFRSF25, PAM, CDYL, PAFAH1B1, LRP4, SGK1, ZNF33A, TPD52L1, BIRC6, OGFR, CHD1L, IBTK, DGKG, HS3ST4, COX6B1, TRIM56, GALM, RPL36, PDE7A, H2BC21, LCP1, EBI3, D2HGDH, MAN2A1, ZSWIM6, AFF4, AMZ1, CDH20, SYNGR2, RBPJ, PKD2, CREM, CBR1, DBI, ZFP36, ENAH, NFIA, HERPUD1, VASH1, BAZ1A, USP24, ARHGAP21, INPP5D, RHOU, SPTLC3, UBASH3B, CFLAR, SORBS1, CAST, ARID5A, KIAA1328, SREBF2, MTSS1, UST, ANKRD13C, ELOVL5, MGA, KCNMB1, PMP2, RSRP1, ATP13A4, CPE, CTSB, FBXO32, CREBBP, LCORL, PRKCA, SAMSN1, DOCK8, PSEN1, CAPN3, SSH2, GIGYF1, ADGRG1, SLCO2B1, PSMD5, ATP11A, CHD7, CORO1C, SWAP70, MVD, P2RX7, TTC7A, EVL, GPRIN3, PSD2, SERPINE1, BTBD9, PLLP, TULP4, RPS26, PACS2, MARCHF1, FNIP2, KDM4B, SFXN5, SLC7A5, THEMIS2, VRK2, SNX9, TGFBR2, SERPINH1, GNB4, GADD45B, MED13L, PDE8A, DAPK1, ENPP2, KIFC2, FADS2, TSC2, NDUFB2, PHC2, SUCLG2, CEP170, NR2C1, MAP4K5, CRYAB, IL4R, RPS15, LDLR, ARIH1, SNRNP70, TAOK1, GPC1, DRAP1, GSN, CHD2, CDK17, FKBP5, RAP1A, ATP13A3, ZNF83, MAMDC2, SLC2A3, TACC1, PPP1R14A, CCNL1, SLCO1A2, LCMT1, IFNGR1, PABPN1, TMTC4, DLG1, RAB30, ECHDC2, SOAT1, MVB12B, RPL7, BPTF, DOCK4, ACSL1, FCGR1A, RAB10, SERPINB6, ASPA, EPB41L2, RBM5, SCIN, ST6GAL1, JARID2, INSIG1, TBXAS1, MKNK1, SYMPK, HEPACAM, CAPZB, NFASC, JAM3, ITPR2, NCOA3, NACA, ARMC9, VCAN, PPP1R15A, PDE3B, GNG7, ABCA8, RPS27A, C1QC, DNAAF9, P2RY13, DOCK2, CREB5, ARG2, RAB31, FAM149A, SFMBT2, ITGAV, ZFAND6, CYTH4, TSC22D4, KCNK13, ZIC1, PPP2R5A, B4GALNT4, ABHD2, MYO10, KCNH8, FOSB, CX3CR1, CDH23, GGA1, RPL8, GNA12, TRAK1, NPC1, TRPM3, FOXO1, CREB3L2, SMG1, ZNF98, ACOT11, USP32, XYLT1, RDX, HERC4, PLEKHA2, NCKAP1L, CADM1, QDPR, PRUNE2, FAM107B, ROBO1, C10orf90, SLC38A10, ATP11B, PCDH15, ATF7IP, CSNK1D, B3GNT5, FAM193B, MICAL3, PRDM16, CAT, SLC44A1, GLUD1, NOXA1, MAP3K2, USP54, RERE, HDAC5, SLC24A2, USP37, ARHGAP26, AP3B1, HHAT, DPP7, NINJ2, ENOSF1, TCF12, NMD3, PTPRJ, ATP6V0A1, ARHGEF4, MAPK11, PTDSS2, AOAH, AGAP1, RPS9, HCLS1, ANGPTL4, MXD1, IRF8, PELI2, ZFHX4, VMP1, OSTF1, RAPGEF1, ACTB, VPS13B, SPOCK3, FCER1G, IGSF21, DST, SF3B1, ANKS1A, PARP2, HSPA6, KDM2A, SCD, QKI, RPL23A, GSPT1, DYNLRB1, CYP27A1, FLT1, MECOM, APPL2, SLC9A9, HSPA4, BCAS2, SH3PXD2B, ARAP1, FAXDC2, FASN, PRRC2A, NDUFB10, IER2, ADGRV1, PTGES3, PDK4, ALDH1L1, TRPS1, RPS6KB2, ASXL1, VGLL4, MANBA, SMURF2, ITPKB, RANBP2, CLASP1, SUPT5H, GPCPD1, ATF7IP2, NDUFA10, APOD, TNFRSF1B, ARHGAP12, ZDHHC20, SAFB2, SPP1, BRSK2, SEPTIN4, RPL14, ZNF146, MCL1, TMCC3, PAN3, KMT2C, RFTN2, FUT8, GTF2IRD1, QTRT1, FOXO3, SCAF11, AGPAT4, RAB39A, HPCAL1, TCF25, TXNRD1, SRSF2, SAMD4B, ACSS2, IL6ST, ARGLU1, SPEG, CD53, KAT6A, GPRC5B, RBM39, PTK2, PLAUR, EIF3B, RTTN, PDZD2, ATG4B, RPS20, PAPLN, CRY1, ZNF609, UBB, GALNT10, SRGAP1, STX7, CDKN1A, MLC1, BMPR1B, KIAA1755, TRIM9, RYR3, CDKAL1, PLPP3, NBEAL1, HLA-C, LHFPL3, ELL2, EPN2, TMEM259, ZBED8L, STAT3, CAMSAP2, ATR, AEBP1, PRMT2, LUC7L, CACHD1, CABLES1, FGFR1, AP3D1, TSPAN15, CDK6, MTMR10, EIF5A, DNAJB1, ZNF438, PHC3, SUN2, CLK1, EML4, UNC5B, IFI27L2, SRGN, KMT2E, BTBD7, MBP, LUZP2, TRMT1, MAP3K5, ADAP2, FAM13B, RCOR1, HDAC4, HIP1R, ERMN, CDK10, ARFGEF3, PMP22, SETX, TRABD, ETV6, UBR3, CTNNA1, RPL29, ETNK1, AMZ2, FOXN2, LENG8, STXBP6, OGFRL1, ATG4C, FMNL2, CHD1, ATP2B4, WSB1, CFTR, SAMD4A, ZFP36L1, NSMF, TCF7L2, ZNF638, TNIK, SIK3, SARM1, TSC22D2, MEF2A, CD58, RPL13A, ARID2, PRKD3, IL18, GOLGA8B, EDIL3, CTSC, KBTBD12, MED12L, HLA-DRA, NFKBID, NPAS3, MT1E, ABR, ID2, RUFY2, IDH2, HSPA1B, RB1, COPA, CWF19L2, PIK3R5, AP1B1, TLE4, HOPX, ARHGEF1, FTL, CNTN2, TLE1, PIK3AP1, TOM1L2, PRPF40A, XPR1, SMARCA2, APBB1IP, TTL, PRDM2, FTH1, GNB1, RXRA, PAG1, RNF130, RSRC1, RNF149, NRP1, CXCL16, RPL27, ATP10B, DDX6, PON2, DMTF1, CTNND1, MED23, PFDN5, SREBF1, AHCYL2, PTMA, TANGO2, NPLOC4, DIP2A, CYRIB, TNRC6B, STK3, UBXN2B, IKZF1, APBB2, UGT8, ZEB2, SP100, ITGA7, MITF, TYROBP, AFF1, MAP7, MTCL2, PPP2R3C, ST3GAL6, CTNNB1, SIRAL2, LARP4B, EHMT1, ZDHHC11B, BBLN, ARHGEF10, ARPC2, PHLPP1, CIRBP, SENP6, FOXK1, SHPRH, WAC, MTUS1, ZNF280D, SLC25A37, PITPNC1, KLF6, SLC12A2, AMER2, LPAR6, IDI1, DUSP16, SH3GL1, DOCK1, ZZEF1, MARK3, KIF13A, RPL28, TMSB10, PLEC, ADD1, DLEU7, TBC1D4, ACAP3, KIF1B, TAL1, NPIPA1, NPC2, EEIG1, LRP6, SMURF1, LMNA, AIF1, RFX3, CSGALNACT1, NOVA1, ACER3, IQCK, B2M, SMAP2, RPS19, CH25H, CBFA2T2, RPL19, SORT1, PLEKHH1, PARD3, SNX1, UBE2R2, CDK19, NHP2, NKTR, RPL27A, PDE1C, CARTPT, ZCCHC24, TMEM235, TBCB, CLDN11, ABCB1, NRF1, PAMR1, HLA-E, CMC2, SLC39A11, TRPC4AP, GPS2, MPRIP, SOX6, C2orf72, ZNF516, KLF7, UQCRB, GPSM1, TGFB1, NRBP2, PLCL1, TMC6, SEMA4D, CSRP1, HNRNPH1, GRB2, DUSP1, NIPBL, TET2, CCDC88A, PSMB1, EXOC7, RPS24, ARHGAP22, HSF4, ADIPOR2, BCAS1, LRP1, ACSS1, CTTNBP2NL, CD9, FGFR3, TF, NME3, IMMP2L, GNG2, FGD4, SKIL, EVA1C, PLXNB1, RPS25, PSD3, BCL2, FNBP4, APCDD1, TMOD1, SPAG9, CELF1, TYMP, CPED1, NASP, DOCK10, OPALIN, CLASRP, RPL32, FHIT, DAAM2, PPDPF, RPS6, CAB39, POGZ, MDM4, RPL36AL, MRPL20, REEP3, SUMF1, YPEL2, SIPA1L2, NCOA1, MOBP, PEAK1, NDRG1, PFKFB3, SERPINB9, MRPL41, PPP6R2, KCNIP2, ELAVL1, PKP4, ATM, CPVL, FRMD4A, NCKAP5, CD74, MSR1, MBNL2, ACACB, SLC24A4, RPL24, CDK18, LAMP1, INPPL1, EXOC6B, RPL12, LPGAT1, ERBB3, KANK1, CECR2, MXI1, ZFAND2A, RPLP1, NDUFS5, SP3, DNMT3A, EEPD1, GLDN, MBNL1, MTHFR, FNDC3B, BRD10, ILKAP, TUBGCP6, ATP2C1, MT2A, GNA13, H2AC6, SHC2, HTRA1, NDUFB3, LDLRAD3, PCDH9, HSPD1, GNAO1, CD63, CD22, SERINC5, NFKBIA, ETV5, USP3, SUSD6, ZNF331, RTKN, TOP1, RNASE1, RPL3, PNISR, BRICD5, COTL1, PIAS1, TNFRSF12A, PROCR, SNAP23, SASH1, ZBTB20, SETD5, HPSE2, S100A1, ZFP36L2, PCED1B, EEF1D, PTMS, HNRNPH3, INSR, TMEM196, CCNL2, ARHGEF10L, DGKZ, HNRNPDL, IER3, RPL23, DENND3, RPL13, ALCAM, IFI16, BRSK1, NFKB1, COX5A, LSS, TMEM144, ZNF565, MIDN, WDR6, FARP2, ZNF540, SLC27A4, ITPA, GOLGB1, CTSZ, TANK, SLAIN1, NAV1, NOTCH1, SNX6, MARCHF3, NUMA1, ZC3HAV1, SLC15A2, PLEKHG3, RBM33, GRAMD1B, LGI4, RGS11, CSF3R, RGS2, ATAD3B, CTTNBP2, STK17B, CARNS1, BBX, ITGAX, ADAM28, STARD13, GRIN2C, PLEKHH2, ST18, GPSM2, ZNRF3, ELF1, GADD45GIP1, VPS28, PRDM11, COL5A3, ATP1A2, LDLRAD4, ST3GAL1, RPS11, STX4, PPP2R5C, LAIR1, CGNL1, HERC3, PTPRE, FAM120A, NTM, RAB20, RCSD1, COXFA4, PFKL, RPL37, EIF1, VPS13C, PPP1R10, ATF3, GRID2, YWHAE, UBE2E2, ABI1, IL1B, SH3GLB2, PLEKHA7, PADI2, MSMO1, PPP1R16B, FCHSD2, DTNB, SNX29, SLC14A1, BCL2L1, RGS1, NDUFA2, GLUL, MROH1, GAB1, CUX1, HACE1, WNK1, TAF1D, KIF13B, DDAH2, DENND5A, BHLHE41, HLA-B, CPSF6, NAV3, CHKA, OSBPL1A, NCAN, SLC27A1, C1orf56, ADAM10, CCL2, TNR, LST1, FRMD4B, MEIS2, ARRDC3, EPS8, ZMIZ1, RBM6, ULK1, A2M, IRAK3, ZFAND3, AXL, MAP4K4, STON2, ZNF708, UVRAG, ENTPD1, ITGAM, SLC35F5, RUNX1, MAML3, BRD4, FCGR2A, MAST3, ZNF644, CDH19, RTCA, S100A6, CALCOCO2, ARID4B, GPBP1, SMARCC1, RALGDS, ADD3, MICALL2, LRIG1, PKD1, TNS3, DEF8, GALNT2, MYO1D, LRCH1, SLC31A2, ANK3, CD2AP, PLSCR1, ITCH, CDK5RAP3, PNN, SST, CARD11, IL6R, NRIP1, ZNF267, CTNNA2, ACADVL, SEMA5A, UBAC2, R3HCC1L, DIP2C, CHST11, RIPK1, ABL2, PPARD, JMJD1C, AMPD3, HPGDS, TECPR2, SLC2A5, CXADR, MAP3K8, TRA2B, CHSY1, CACNB2, GLTP, B4GALT1, HBP1, RNF220, HIF1A, HSPA2, CPNE8, FYN, ATG7, MAL, BLNK, GLI3, NFATC2, LIFR, PXK, RYR1, AASS, CLMN, ADAM9, NPL, PHACTR3, KNOP1, ATAD2B, TANC1, SMOC1, HAVCR2, LRRK2, RLF, DTNA, RAP1GAP, RPL35, ITGB5, CRB1, PLA2G4A, P2RY12, PARVB, SORL1, RPS23, CALCRL, SERPINE2, DUOX1, ATP8B4, SRRM2, NDUFB7, NFE2L3, COL16A1, DCXR, ROCK1, GFPT2, TAOK3, ADAM17, BTG3, BAZ2B, LHFPL2, ZFYVE16, HNRNPL, RHBDF2, AMBRA1, VPS37B, BAIAP2L2, FNBP1, MTHFD1L, RAPGEF3, ARHGAP1, FGD2, HSPH1, WASF2, SLC4A7, PLXNA2, TMTC2, PARP14, ARHGEF7, ATP1B3, SYNDIG1, HEPN1, NCOR1, SLTM, FA2H, VPS8, TMEM63A, SUGP2, CHD5, LMTK1, GAB2, PAXBP1, ZFC3H1, HSPB1, BCL6, NDUFB4, SLA, CRADD, PICK1, HGSNAT, MPPED2, SDCCAG8, GANC, MAG, MAPK4, ADPGK, BTAF1, ARRB2, CTNNA3, MCF2L, C3AR1, ABCG1, MDN1, ABCA1, LAT2, H2BC18, LCP2, CD68, LGMN, RGCC, LYVE1, CYTH1, POLR2F, ANKRD44, ZMYM2, ARHGAP15, PALD1, FDFT1, ABLIM1, FMNL3, DPYD, SEPTIN2, OOEP, MALT1, TPT1, DPH6, LAPTM5, FOS, EMID1, HCK, TBC1D1, OLR1, RPL37A, NR4A1, NFE2L2, CPNE1, SPTLC2, RAF1, NAIP, BID, FADS1, CTBP2, ATP9B, OTUD7A, CLIC4, MMD2, RPS6KA2, ELF2, MEGF10, MAF, PPP6R3, SIRT2, MNDA, PTPRC, CPEB4, ABCA2, KCTD7, DCAF5, ANKRD11, MACF1, CDC14B, DAGLB, SLC1A3, DIP2B, GATAD2B, TNRC18, PLAT, CENPT, RASSF2, HSPA1A, STK4, C1QB, SLIRP, NHSL1, SLCO3A1, COX5B, MYOF, TCF7, PREX2, PALM, ZNF710, CLEC7A, LYST, KAT2A, SEC14L5, DOCK5, S100B, NCK2, FAU, TAB2, MAP4K3, NAF1, LPAR1, ARFGAP1, WDFY2, APOE, MKRN3, CRY2, HMGCS1, NARS2, FGFR2, CLEC16A, SPRED2, HIF3A, DCTN4, NAV2, DEPTOR, CAPZA1, TTYH2, KAT2B, NDRG2, VPS54, SERF2, SOCS6, SNTA1, SLC16A3, MARCHF7, SOX2, RPL38, ZNRF2, MOB3B, TBC1D32, EBF4, ACSBG1, RPS17, SMPD4, GPC5, ELP2, APC2, GAA, H3-3B, SYTL3, WWOX, GATAD2A, COMMD10, SYNJ2, NR4A2, RGS10, CERS4, SLC25A33, C1QA, ATF6B, EXOC4, MEGF11, DENND2A, TBC1D22A, SPG7, KDM3B, ANKRD28, SAT2, ZHX2, ACAP2, PCF11, USP39, SGMS1, TMEM163, RPLP2, DNM3, PLEKHM2, ALOX5, ZNF652, PLEKHB1, RREB1, SLC25A29, SQSTM1, MGAT4A, TNFRSF10D, BCAT1, RPL11, MYO9B, HNRNPD, PREX1, CERCAM, NR4A3, PTPRS, SIK2, FRYL, KIFC3, ANKRD10, SEMA5B, CD14, PPP1R12C, IFRD1, PRRC2C, DISC1, RPL10A, WDR91, LILRB4, UBE2E1, TREM2, HIPK2, NSMCE2, FLI1, PARD3B, TRA2A, TMEM165, EGR1, AP1G2, SMG6, RASSF8, UBAP1, THOC1, NCAM1, GAREM1, FCGRT, MSI2, GAK, DENND4A, AHCYL1, SNRPD2, P4HA1, SLC22A23, DNAJC3, SH3GL3, DYSF, MKLN1, NIN, DNAJB2, BIN1, PPP2R2B, PPFIA1, SPIDR, EDF1, RPS12, ANKH, CLDND1, RHOB, TBC1D12, HIP1, MAP3K3, IFITM3, CST3, WDR37, MCCC1, ARHGAP25, PKN2, UBC, WIPF1, PICALM, PILRA, ZFR, RASGEF1C, SHROOM3, TMEM123, SLK, RILPL2, CPM, ARAP2, AGFG1, ARHGAP31, COL9A1, CSF1R, KIF6, CSNK1E, MCF2L2, IQGAP1, BNC2, FADS3, GUK1, UBE2H, TBC1D14, SH2B3, LIMS1, IGSF8, DDX17, USP40, RC3H1, ST6GALNAC3, JUN, DDIT3, SHTN1, ZFHX3, SAP30BP, IKBKB, PPP2R2A, USP6NL, POU2F2, RHOQ, ARHGAP24, CAMKK1, CTTN, SYK, BMP2K, SRSF7
